Paper: PMC7235396
Source: Rummagene, which extracts columns of genes from supplementary tables. Genes are given as human symbols even where the study used another organism, and not in the table's order.

Column: CG-20-349.nxml--Unnamed_0
Caption: **1**  The top 20 up-regulated and down-regulated DEGs aggregated in GSE45267, GSE60502 and GSE74656FCN3HAMPAPOFCYP1A2SLC22A1CRHBPGYS2HGFACAKR1D1CLEC4MMT1FCFHR4LPADNASE1L3MT1EGNMTKCNN2CFPCYP2B6CYP2E1
Genes (20): NCAPG, ACSL4, CEP55, CENPE, TTK, NUSAP1, DLGAP5, TOP2A, ZWILCH, EZH2, CDC20, PLVAP, SPINK1, GINS1, KNTC1, CTHRC1, SHCBP1, NDC80, GPC3, RACGAP1

Column: CG-20-349.nxml--Unnamed_2
Caption: **1**  The top 20 up-regulated and down-regulated DEGs aggregated in GSE45267, GSE60502 and GSE74656FCN3HAMPAPOFCYP1A2SLC22A1CRHBPGYS2HGFACAKR1D1CLEC4MMT1FCFHR4LPADNASE1L3MT1EGNMTKCNN2CFPCYP2B6CYP2E1
Genes (20): CRHBP, HAMP, KCNN2, MT1E, FCN3, CYP2E1, CLEC4M, HGFAC, AKR1D1, GYS2, CYP2B6, LPA, APOF, MT1F, GNMT, CFHR4, DNASE1L3, SLC22A1, CFP, CYP1A2
